Paper: PMC11687202
Gene lists read by software from the paper's tables and supplementary files (Rummagene). Names were converted to human gene symbols, whatever the organism studied; row order is not kept.

Column: PHAR-44-939.nxml-TABLE_1-Gene
Genes (11): EHMT1, POMC, NTRK2, LEPR, ALMS1, MC4R, BDNF, RAB23, LEP, GNAS, AFF4
